Source: Rummagene, which extracts columns of genes from supplementary tables. Genes are given as human symbols even where the study used another organism, and not in the table's order.

Genes (6): CASP3 CASP9 CTTN CYCS GAPDH STAT1
Column: 1477-3155-10-2.nxml--Gene_name_Accession_No

Paper: PMC3286383
